Paper: PMC9404532 (part 4 of 7)
Gene lists read by software from the paper's tables and supplementary files (Rummagene). Names were converted to human gene symbols, whatever the organism studied; row order is not kept.

Column: NIHMS1788564-supplement-Supplementary_Tables_1-8.xlsx-Supp_Table_7-5-Gene_Symbol
Genes (1098): AAAS AAK1 AARS2 AASDH AATF ABCC3 ABCE1 ABI1 ACAD9 ACBD3 ACO2 ACSL4 ADNP2 ADSL AFF4 AFG2B AFG3L2 AHDC1 AHR AIP AKAP1 AKAP17A AKAP8 AKAP8L AKAP9 AKNA ALDH3A2 ALMS1 ANAPC1 ANAPC4 ANAPC5 ANKRD11 ANLN ANP32E ANXA6 AP2A1 AP2S1 AP3M2 APOBR ARFGAP1 ARFGAP2 ARFGEF1 ARHGAP11A ARHGAP4 ARHGEF1 ARHGEF18 ARHGEF6 ARID1B ARID2 ARID3A ARID4B ARID5B ARNT ARPC2 ASH2L ASPSCR1 ASXL2 ATAD2 ATAD2B ATAD5 ATF1 ATF7 ATF7IP ATM ATN1 ATP13A1 ATP5PB ATP5PD ATR ATXN1 AVEN BAG1 BAHCC1 BAP1 BAZ1A BAZ2B BBX BCCIP BCL11A BCL7C BCL9L BEND3 BIRC6 BLM BOP1 BRAP BRCA1 BRCA2 BRD2 BRD3 BRD7 BRD9 BRIP1 BTAF1 BTK BUD13 BUD31 C1orf35 C1orf52 C9orf78 CAAP1 CABIN1 CACTIN CACUL1 CARD9 CASD1 CBFA2T3 CBFB CBLL1 CBX4 CBX8 CCAR1 CCDC174 CCDC22 CCDC43 CCDC70 CCDC77 CCDC93 CCDC97 CCNK CCNL2 CCNT2 CD2BP2 CDC16 CDC23 CDC40 CDCA2 CDCA8 CDK2AP1 CDK5RAP2 CDK7 CDK8 CDKAL1 CDKN2AIP CDYL CEBPA CEBPD CEBPE CEBPG CEBPZ CENPT CENPV CEP152 CEP192 CEP350 CEP43 CEP63 CEP85 CEPT1 CFDP1 CHAF1A CHD1 CHD1L CHD3 CHD4 CHD6 CHD9 CHMP4B CHMP5 CIMIP2C CIZ1 CLK3 CNOT1 CNOT10 CNOT2 CNTRL CNTROB COG3 COMMD8 COMMD9 COPS4 COPZ1 CORO1A CORO7 CPNE8 CPSF4 CREB1 CREBBP CRNKL1 CSRP1 CSTF3 CSTPP1 CTBP1 CTBP2 CTCF CTDP1 CTR9 CWC22 CWC27 CWF19L1 CWF19L2 CXXC1 CYB5A CYB5B CYLD DAXX DCAF13 DCP1A DCP1B DCXR DDHD1 DDX20 DDX31 DDX49 DDX52 DEAF1 DENND3 DENND4A DENND4C DGCR8 DGKZ DHX16 DHX36 DHX37 DHX38 DHX8 DIAPH3 DICER1 DIP2A DIP2B DIS3 DKK3 DLG1 DMAP1 DNAJC13 DNAJC17 DNAJC9 DNM2 DNTTIP1 DNTTIP2 DOCK10 DOCK8 DOP1B DOT1L DPF2 DR1 DROSHA DSN1 DVL1 DYNC1LI1 DZIP1L E2F6 ECPAS EFR3A EHD1 EHMT1 EHMT2 EIF2A EIF4ENIF1 EIF4G2 ELAC2 ELF2 ELF4 ELMO1 ELP3 ELP4 EMG1 ENPP7 EP300 EP400 EPC1 EPC2 ERC1 ERC2 ERCC2 ERCC5 ERICH1 ESRRA ESYT2 ETV6 EXOC3 EXOC4 EXOC5 EYA3 FAF2 FAM193A FAM32A FAM50A FAM76B FAM91A1 FANCI FASTKD5 FBRS FBRSL1 FBXO38 FDX2 FDXR FES FGD5 FHOD1 FIGNL1 FIRRM FKBP15 FKBP3 FKBP8 FLI1 FLOT2 FNBP4 FOSL2 FOXJ3 FOXK1 FOXK2 FOXP1 FOXP4 FRY GABPA GAK GATAD2A GATAD2B GEMIN4 GFI1 GIGYF1 GIT2 GLE1 GMEB2 GMIP GNL3L GOLGA2 GOLGA3 GOLGA5 GOLGB1 GON4L GORASP2 GPATCH4 GPATCH8 GPKOW GPN1 GPS2 GRB2 GRIPAP1 GSE1 GTF2A1 GTF2B GTF2E1 GTF2E2 GTF2F1 GTF2F2 GTF2H1 GTF3C2 GTF3C3 GTSE1 HAP1 HAUS2 HAUS4 HAUS8 HCFC2 HCLS1 HDAC1 HDAC2 HDAC3 HDAC4 HDAC5 HDAC9 HECTD4 HELLS HELZ HERC4 HEXIM1 HGS HHEX HIP1 HIRA HIRIP3 HIVEP1 HIVEP3 HLA-A HLTF HMG20A HMG20B HMGXB4 HMX3 HOMEZ HOXA10 HOXA9 HSF1 IARS2 IBA57 IDH2 IFT20 IFT46 IFT74 IGF2R IKBKB IKZF1 ILKAP INCENP ING3 INO80 INO80D INPP5D INPPL1 INTS1 INTS10 INTS12 INTS15 INTS3 INTS4 INTS6 INTS9 IRAG2 IRAK3 IRF2 IRF2BP1 IRF2BP2 IRF8 ITGB2 ITPRID2 IWS1 JUNB JUND KANSL1 KANSL3 KAT8 KCNH1 KDM1A KDM1B KDM2A KDM2B KDM3A KDM4B KDM5B KDM5C KDM6A KDM6B KIAA0753 KIAA0930 KIAA1958 KIF18B KIF20B KIF22 KIF2C KIFC1 KNTC1 KPNA4 KRABD3 KRI1 KTN1 L3MBTL2 L3MBTL3 LAMTOR1 LARP7 LAS1L LASP1 LCOR LCORL LDB1 LEMD3 LENG8 LEO1 LIG1 LIG3 LIMD1 LIN54 LIN9 LPXN LRIF1 LSG1 LYAR LYPLA2 LYST MAD1L1 MAEA MAFG MAGOH MAK16 MAML1 MAP7D3 MAPRE2 MASTL MAVS MAX MBD1 MBD2 MBD3 MBD4 MBNL1 MBOAT7 MBTD1 MCM3AP MDN1 MECP2 MED12 MED13L MED14 MED15 MED19 MED23 MED24 MED26 MED27 MED4 MED8 MEF2A MEF2C MEF2D MEFV MEIS1 MEPCE METTL14 METTL3 MGA MIA3 MIDEAS MIS12 MIS18BP1 MLH1 MLLT1 MLLT10 MLLT6 MMS22L MNAT1 MNT MOB3A MORC2 MORC3 MPG MPHOSPH10 MPHOSPH8 MRTFA MSANTD2 MSH3 MSL1 MSL2 MT-CO2 MTA1 MTA2 MTBP MTCH2 MUC19 MYB MYBL2 MYCBP2 MYO1F MYO9B MYSM1 N4BP1 NACC1 NAIP NBAS NBN NCAPD2 NCAPD3 NCAPG2 NCBP2 NCK1 NCKAP5L NCOA1 NCOA2 NCOA3 NCOA5 NCOA6 NDE1 NDUFA10 NDUFA8 NEDD1 NEK9 NFATC1 NFATC2IP NFATC3 NFIC NFIL3 NFIX NFRKB NGDN NIPBL NLRP3 NMT1 NOC3L NOC4L NOL10 NOL11 NOL8 NOL9 NOP14 NOPCHAP1 NOSIP NPAT NPLOC4 NR2C1 NR2C2 NR3C1 NRBF2 NRIP1 NSD1 NSRP1 NUDCD1 NUDT16L1 NUP160 NUP37 NUP62 NVL NXF1 NXF3 OBI1 OCIAD1 OFD1 OGDH ONECUT2 ORC3 OSBPL1A OXNAD1 PACSIN2 PAF1 PALB2 PAN3 PARN PARVG PATL1 PAXIP1 PBRM1 PBX1 PBX2 PBX3 PCF11 PCIF1 PCNT PCYT1A PDCD11 PDCD4 PDE12 PDLIM7 PDS5B PDZD8 PELP1 PEX14 PEX16 PGRMC2 PHAX PHC3 PHF10 PHF12 PHF14 PHF2 PHF20L1 PHF21A PHF23 PHF8 PHRF1 PI4KA PIAS1 PIAS2 PIAS4 PIH1D1 PIK3AP1 PIK3CG PIK3R4 PIKFYVE PINX1 PLAGL2 PLIN3 PLRG1 PML PMS1 POGK POGZ POLA1 POLA2 POLD1 POLD3 POLH POLK POLR2B POLR3A POM121 POM121C POU2F1 POU2F2 PPA2 PPHLN1 PPIL2 PPIP5K2 PPOX PPP1R18 PPWD1 PQBP1 PRCC PRDM15 PRDM2 PREB PREX1 PRIM1 PRIM2 PRKCD PRMT2IP PRPF18 PRR12 PRSS1 PRSS3 PSME2 PSME3IP1 PTK2B PTPN1 PTPN12 PTPN2 PTPN23 PTPN6 PUS1 PUS7 PYCR1 PYGL QKI QRICH1 QSER1 RAB11FIP1 RAB33A RAB3GAP2 RAB44 RAD21 RAD54B RAD54L2 RAI1 RALY RALYL RANBP9 RASAL3 RASSF5 RAVER1 RB1 RBBP4 RBBP7 RBM12 RBM15 RBM15B RBM19 RBM22 RBM33 RBM4 RBM41 RBM5 RBM6 RBMX2 RBPJ RCL1 RCOR1 RCOR3 RECQL REPIN1 REPS1 RESF1 RFC1 RFX1 RFX5 RFXAP RHEB RHOT2 RIC8A RING1 RIPK2 RLF RMI1 RNASEH2A RNASEH2B RNF113A RNF169 RNF2 RNF20 RNF213 RNF214 RNF40 RNGTT RNMT RNPC3 RP9 RPAP1 RPAP3 RPS6KA1 RPTOR RREB1 RRP15 RSBN1 RSBN1L RSF1 RSRC2 RTEL1 RTF1 RTF2 RUFY1 RUNX1 RUNX2 RXRA SACS SAMD1 SAMD9 SAMHD1 SAP130 SATB1 SATB2 SBNO1 SCAF1 SCAF11 SCAF4 SCAF8 SCFD2 SDAD1 SDCBP SDE2 SDHB SEC24C SEH1L SENP1 SENP6 SEPTIN7 SEPTIN9 SETD1A SETD1B SETD2 SETD5 SETDB1 SETX SFSWAP SH2B2 SH3KBP1 SKA3 SKI SKIL SLAIN2 SLC30A6 SLC4A1AP SLC75A1 SLMAP SLTM SLU7 SLX4IP SLX9 SMARCA5 SMARCAD1 SMARCAL1 SMARCB1 SMARCD1 SMARCD2 SMC1A SMC3 SMC5 SMG7 SMG9 SMNDC1 SMPD4 SNAP23 SNAP29 SNRK SP1 SP2 SPAG5 SPC24 SPCS2 SPDL1 SPI1 SRBD1 SRCAP SRFBP1 SRP54 SRPRB SS18 SSBP3 STAG1 STAG2 STAM2 STAT2 STAT6 STAU2 STBD1 STK10 STK11IP STRN STRN4 STT3A STT3B SUCLG1 SUPT6H SUPT7L SWAP70 SYF2 SYMPK SYNE3 SYNRG SZT2 TADA3 TAF1 TAF2 TAF3 TAF4 TAF4B TAF5 TAF6 TAF6L TAF7 TAF9 TAF9B TANK TAOK3 TASOR2 TBC1D2B TBC1D5 TBC1D8 TBCK TBK1 TBL1XR1 TBL2 TBL3 TCF12 TCF20 TCF3 TCHP TDP1 TDRD3 TDRD7 TELO2 TET2 TET3 TEX10 TEX2 TFAM TFAP4 TFCP2 TFDP1 THADA THOC1 THOC7 TIMELESS TIMM44 TLE1 TLE3 TLE4 TLK1 TLK2 TLR3 TMED5 TNIP1 TNRC18 TNS3 TOMM22 TONSL TOP3A TOPBP1 TOR1AIP1 TPD52L2 TRAF3IP3 TRAPPC9 TRERF1 TRIM13 TRIM22 TRIM24 TRIM33 TRIM36 TRIM37 TRIM56 TRIP11 TRIP12 TRIP4 TRIP6 TRMT6 TRPM7 TRRAP TSC1 TSHZ1 TSHZ3 TSSC4 TTC1 TTC14 TTC9C TTI1 TTK TTN TUBGCP2 TUBGCP3 UBE3A UBN1 UBN2 UBP1 UBR5 UBTF UBXN1 UBXN7 UCHL5 UHRF1 UHRF2 UIMC1 UNC13D UNC93B1 UPF1 URB1 URB2 USF1 USP10 USP22 USP24 USP34 USP36 USP39 USP48 UTP14A UTP3 UTY UVSSA VAPA VAPB VASP VAV1 VEZF1 VGLL4 VPS11 VPS13A VPS13C VPS16 VPS18 VPS25 VPS33A VPS33B VPS51 VPS72 VRK3 WAC WASF2 WBP11 WBP4 WDFY1 WDFY4 WDHD1 WDR3 WDR33 WDR43 WDR75 WIZ WRAP73 WRN WRNIP1 WT1 WTAP XIAP XPC XRCC1 XRCC4 YJU2 YY1 YY1AP1 YY2 ZBED1 ZBED4 ZBTB10 ZBTB11 ZBTB12 ZBTB34 ZBTB35 ZBTB40 ZBTB7A ZBTB9 ZC3H13 ZC3H18 ZC3H7A ZC3HC1 ZEB2 ZFP91 ZFPM1 ZFX ZGPAT ZHX1 ZHX2 ZHX3 ZKSCAN4 ZMIZ1 ZMYM1 ZMYM3 ZMYM4 ZNF143 ZNF148 ZNF174 ZNF184 ZNF195 ZNF207 ZNF217 ZNF24 ZNF267 ZNF280C ZNF280D ZNF281 ZNF292 ZNF362 ZNF384 ZNF451 ZNF503 ZNF512 ZNF512B ZNF516 ZNF518A ZNF532 ZNF574 ZNF592 ZNF598 ZNF609 ZNF618 ZNF629 ZNF644 ZNF646 ZNF687 ZNF746 ZNF780A ZNF830 ZWINT

Column: NIHMS1788564-supplement-Supplementary_Tables_1-8.xlsx-Supp_Table_7-5-Gene_Symbol_without
Genes (1173): AAAS AAK1 AARS2 AASDH AATF ABCC3 ABCE1 ABI1 ACAD9 ACBD3 ACO2 ACSL4 ADNP2 ADSL AFF4 AFG2B AFG3L2 AHDC1 AHR AIP AKAP1 AKAP17A AKAP8 AKAP8L AKAP9 AKNA ALDH3A2 ALMS1 ANAPC1 ANAPC4 ANAPC5 ANKRD11 ANLN ANP32E ANXA6 AP2A1 AP2S1 AP3M2 APOBR ARFGAP1 ARFGAP2 ARFGEF1 ARHGAP11A ARHGAP4 ARHGAP45 ARHGEF1 ARHGEF18 ARHGEF6 ARID1B ARID2 ARID3A ARID4B ARID5B ARNT ARPC2 ASH2L ASPSCR1 ASXL2 ATAD2 ATAD2B ATAD5 ATF1 ATF7 ATF7IP ATM ATN1 ATP13A1 ATP5PB ATP5PD ATR ATXN1 AVEN BACC1 BAG1 BAHCC1 BAP1 BAZ1A BAZ2B BBX BCCIP BCL11A BCL7C BCL9 BCL9L BEND3 BICRA BICRAL BIRC6 BLM BOP1 BRAP BRCA1 BRCA2 BRD2 BRD3 BRD7 BRD9 BRIP1 BTAF1 BTK BUD13 BUD31 C1orf35 C1orf52 C9orf78 CAAP1 CABIN1 CACTIN CACUL1 CARD9 CASD1 CBFA2T3 CBFB CBLL1 CBX4 CBX8 CCAR1 CCDC174 CCDC22 CCDC43 CCDC70 CCDC77 CCDC93 CCDC97 CCNK CCNL2 CCNT2 CCZ1 CD2BP2 CDC16 CDC23 CDC40 CDCA2 CDCA8 CDK2AP1 CDK5RAP2 CDK7 CDK8 CDKAL1 CDKN2AIP CDYL CEBPA CEBPD CEBPE CEBPG CEBPZ CENPC CENPT CENPV CEP152 CEP192 CEP350 CEP43 CEP63 CEP85 CEPT1 CFAP157 CFDP1 CGAS CHAF1A CHD1 CHD1L CHD3 CHD4 CHD6 CHD9 CHMP4B CHMP5 CIMIP2C CIP2A CIZ1 CLK3 CMTR1 CNOT1 CNOT10 CNOT2 CNTRL CNTROB COG3 COMMD8 COMMD9 COPS4 COPZ1 COQ8A CORO1A CORO7 CPNE8 CPSF4 CRACR2A CREB1 CREBBP CRNKL1 CSRP1 CSTF3 CSTPP1 CTBP1 CTBP2 CTCF CTDP1 CTR9 CWC22 CWC27 CWF19L1 CWF19L2 CXXC1 CYB5A CYB5B CYLD DAXX DCAF13 DCP1A DCP1B DCXR DDHD1 DDX20 DDX31 DDX49 DDX52 DEAF1 DENND3 DENND4A DENND4C DGCR8 DGKZ DHX16 DHX36 DHX37 DHX38 DHX8 DIAPH3 DICER1 DIP2A DIP2B DIS3 DKK3 DLG1 DMAP1 DNAJC13 DNAJC17 DNAJC9 DNM2 DNTTIP1 DNTTIP2 DOCK10 DOCK8 DOP1B DOT1L DPF2 DR1 DROSHA DSN1 DUX5 DVL1 DYNC1LI1 DZIP1L E2F6 ECPAS EFR3A EHD1 EHMT1 EHMT2 EIF2A EIF4ENIF1 EIF4G2 ELAC2 ELF2 ELF4 ELMO1 ELOA ELOC ELP3 ELP4 EMG1 EMSY ENPP7 EP300 EP400 EPC1 EPC2 ERC1 ERC2 ERCC2 ERCC5 ERICH1 ESRRA ESS2 ESYT2 ETV6 EXOC3 EXOC4 EXOC5 EYA3 FAAP20 FAF2 FAM193A FAM32A FAM50A FAM76B FAM91A1 FANCI FASTKD5 FBRS FBRSL1 FBXO38 FDX2 FDXR FES FGD5 FHOD1 FIGNL1 FIRRM FKBP15 FKBP3 FKBP8 FLI1 FLOT2 FNBP4 FOSL2 FOXJ3 FOXK1 FOXK2 FOXP1 FOXP4 FRY GABPA GAK GAREM2 GATAD2A GATAD2B GATD3 GCN1 GEMIN4 GFI1 GIGYF1 GIT2 GLE1 GMEB2 GMIP GNL3L GOLGA2 GOLGA3 GOLGA5 GOLGA8R GOLGB1 GON4L GORASP2 GPALPP1 GPATCH11 GPATCH4 GPATCH8 GPKOW GPN1 GPS2 GRB2 GRIPAP1 GRK2 GSE1 GTF2A1 GTF2B GTF2E1 GTF2E2 GTF2F1 GTF2F2 GTF2H1 GTF3C2 GTF3C3 GTSE1 HAP1 HAUS2 HAUS4 HAUS8 HCFC2 HCLS1 HDAC1 HDAC2 HDAC3 HDAC4 HDAC5 HDAC9 HDHD5 HECTD4 HELLS HELZ HERC4 HEXIM1 HGS HHEX HIP1 HIRA HIRIP3 HIVEP1 HIVEP3 HLA-A HLTF HMG20A HMG20B HMGXB4 HMX3 HNRNPLL HOMEZ HOXA10 HOXA9 HSF1 IARS2 IBA57 ICE1 ICE2 IDH2 IFT20 IFT46 IFT74 IGF2R IKBKB IKZF1 ILKAP INCENP ING3 INO80 INO80D INPP5D INPPL1 INTS1 INTS10 INTS12 INTS13 INTS15 INTS3 INTS4 INTS6 INTS9 IRAG2 IRAK3 IRF2 IRF2BP1 IRF2BP2 IRF8 ISY1-RAB43 ITGB2 ITPRID2 IWS1 JUNB JUND KANSL1 KANSL3 KAT8 KCNH1 KDM1A KDM1B KDM2A KDM2B KDM3A KDM4B KDM5B KDM5C KDM6A KDM6B KHDC4 KIAA0753 KIAA0930 KIAA1958 KIF18B KIF20B KIF22 KIF2C KIFC1 KMT2A KMT2B KMT2C KMT2D KNL1 KNOP1 KNTC1 KPNA4 KRABD3 KRI1 KTN1 L3MBTL2 L3MBTL3 LAMTOR1 LARP7 LAS1L LASP1 LCOR LCORL LDB1 LEMD3 LENG8 LEO1 LIG1 LIG3 LIMD1 LIN54 LIN9 LPXN LRIF1 LSG1 LYAR LYPLA2 LYST MAD1L1 MAEA MAFG MAGOH MAK16 MAML1 MAP7D3 MAPRE2 MARF1 MASTL MAVS MAX MBD1 MBD2 MBD3 MBD4 MBNL1 MBOAT7 MBTD1 MCM3AP MDN1 MECP2 MED12 MED13L MED14 MED15 MED19 MED23 MED24 MED26 MED27 MED4 MED8 MEF2A MEF2C MEF2D MEFV MEIS1 MEPCE METTL14 METTL3 MGA MIA3 MIDEAS MIS12 MIS18BP1 MLH1 MLLT1 MLLT10 MLLT6 MMS22L MNAT1 MNT MOB3A MORC2 MORC3 MPG MPHOSPH10 MPHOSPH8 MRE11 MRTFA MSANTD2 MSH3 MSL1 MSL2 MT-CO2 MTA1 MTA2 MTBP MTCH2 MUC19 MYB MYBL2 MYCBP2 MYO1F MYO9B MYSM1 N4BP1 NACC1 NAIP NBAS NBN NCAPD2 NCAPD3 NCAPG2 NCBP2 NCBP3 NCK1 NCKAP5L NCOA1 NCOA2 NCOA3 NCOA5 NCOA6 NDE1 NDUFA10 NDUFA8 NEDD1 NEK9 NELFA NELFB NELFCD NFATC1 NFATC2IP NFATC3 NFIC NFIL3 NFIX NFRKB NGDN NIFK NIPBL NLRP3 NMT1 NOC3L NOC4L NOL10 NOL11 NOL8 NOL9 NOP14 NOPCHAP1 NOSIP NPAT NPLOC4 NR2C1 NR2C2 NR3C1 NRBF2 NRIP1 NSD1 NSD2 NSD3 NSRP1 NUDCD1 NUDT16L1 NUP160 NUP37 NUP58 NUP62 NVL NXF1 NXF3 OBI1 OCIAD1 OFD1 OGDH ONECUT2 ORC3 OSBPL1A OXNAD1 PACSIN2 PAF1 PALB2 PALM2AKAP2 PAN3 PARN PARVG PATL1 PAXBP1 PAXIP1 PBRM1 PBX1 PBX2 PBX3 PCF11 PCIF1 PCNT PCYT1A PDCD11 PDCD4 PDE12 PDLIM7 PDS5B PDZD8 PELP1 PEX14 PEX16 PGRMC2 PHAX PHC3 PHF10 PHF12 PHF14 PHF2 PHF20L1 PHF21A PHF23 PHF8 PHRF1 PI4KA PIAS1 PIAS2 PIAS4 PIH1D1 PIK3AP1 PIK3CG PIK3R4 PIKFYVE PINX1 PLAGL2 PLIN3 PLPBP PLRG1 PML PMS1 PMS2 POGK POGZ POLA1 POLA2 POLD1 POLD3 POLH POLK POLR2B POLR3A POLR3C POM121 POM121C POU2F1 POU2F2 PPA2 PPHLN1 PPIL2 PPIP5K2 PPOX PPP1R18 PPP4R3A PPP4R3B PPWD1 PQBP1 PRCC PRDM15 PRDM2 PREB PREX1 PRIM1 PRIM2 PRKCD PRMT2IP PRPF18 PRR12 PRSS1 PRSS3 PSME2 PSME3IP1 PTK2B PTPN1 PTPN12 PTPN2 PTPN23 PTPN6 PUS1 PUS7 PWP2 PYCR1 PYGL QKI QRICH1 QSER1 RAB11FIP1 RAB33A RAB3GAP2 RAB44 RACK1 RAD21 RAD54B RAD54L2 RAI1 RALY RALYL RANBP9 RASAL3 RASSF5 RAVER1 RB1 RBBP4 RBBP7 RBM12 RBM15 RBM15B RBM19 RBM22 RBM33 RBM4 RBM41 RBM5 RBM6 RBMX2 RBPJ RCL1 RCOR1 RCOR3 RECQL REPIN1 REPS1 RESF1 RFC1 RFX1 RFX5 RFXAP RHEB RHOT2 RIC8A RING1 RIPK2 RLF RMI1 RNASEH2A RNASEH2B RNF113A RNF169 RNF2 RNF20 RNF213 RNF214 RNF40 RNGTT RNMT RNPC3 RP9 RPAP1 RPAP3 RPS6KA1 RPTOR RREB1 RRP15 RSBN1 RSBN1L RSF1 RSRC2 RTCB RTEL1 RTF1 RTF2 RUFY1 RUNX1 RUNX2 RXRA SACS SAMD1 SAMD9 SAMHD1 SAP130 SATB1 SATB2 SBNO1 SCAF1 SCAF11 SCAF4 SCAF8 SCAND3 SCFD2 SDAD1 SDCBP SDE2 SDHB SEC24C SEH1L SENP1 SENP6 SETD1A SETD1B SETD2 SETD5 SETDB1 SETX SF3B6 SFSWAP SGF29 SGO2 SH2B2 SH3KBP1 SKA3 SKI SKIL SLAIN2 SLC30A6 SLC4A1AP SLC75A1 SLMAP SLTM SLU7 SLX4IP SLX9 SMARCA5 SMARCAD1 SMARCAL1 SMARCB1 SMARCD1 SMARCD2 SMC1A SMC3 SMC5 SMG7 SMG9 SMN1 SMNDC1 SMPD4 SNAP23 SNAP29 SNRK SNU13 SP1 SP2 SPAG5 SPART SPC24 SPCS2 SPDL1 SPI1 SQOR SRBD1 SRCAP SRFBP1 SRP54 SRPRA SRPRB SS18 SSBP3 STAG1 STAG2 STAM2 STAT2 STAT6 STAU2 STBD1 STK10 STK11IP STRN STRN4 STT3A STT3B SUCLG1 SUPT20H SUPT6H SUPT7L SWAP70 SYF2 SYMPK SYNE3 SYNRG SZT2 TADA3 TAF1 TAF2 TAF3 TAF4 TAF4B TAF5 TAF6 TAF6L TAF7 TAF9 TAF9B TANGO6 TANK TAOK3 TASOR2 TBC1D2B TBC1D31 TBC1D5 TBC1D8 TBCK TBK1 TBL1XR1 TBL2 TBL3 TCF12 TCF20 TCF3 TCHP TDP1 TDRD3 TDRD7 TELO2 TET2 TET3 TEX10 TEX2 TFAM TFAP4 TFCP2 TFDP1 THADA THOC1 THOC7 TIMELESS TIMM44 TLE1 TLE3 TLE4 TLK1 TLK2 TLR3 TMED5 TNIP1 TNRC18 TNS3 TOMM22 TONSL TOP3A TOPBP1 TOR1AIP1 TPD52L2 TRAF3IP3 TRAPPC9 TRERF1 TRIM13 TRIM22 TRIM24 TRIM33 TRIM36 TRIM37 TRIM56 TRIP11 TRIP12 TRIP4 TRIP6 TRMT6 TRPM7 TRRAP TSC1 TSHZ1 TSHZ3 TSSC4 TTC1 TTC14 TTC9C TTI1 TTK TTN TUBGCP2 TUBGCP3 UBE3A UBN1 UBN2 UBP1 UBR5 UBTF UBXN1 UBXN7 UCHL5 UHRF1 UHRF2 UIMC1 UNC13D UNC93B1 UPF1 URB1 URB2 USF1 USP10 USP22 USP24 USP34 USP36 USP39 USP48 UTP14A UTP3 UTY UVSSA VAPA VAPB VASP VAV1 VEZF1 VGLL4 VPS11 VPS13A VPS13C VPS16 VPS18 VPS25 VPS33A VPS33B VPS51 VPS72 VRK3 WAC WAPL WASF2 WASHC4 WASHC5 WBP11 WBP4 WDFY1 WDFY4 WDHD1 WDR3 WDR33 WDR43 WDR75 WIZ WRAP73 WRN WRNIP1 WT1 WTAP XIAP XPC XRCC1 XRCC4 YJU2 YY1 YY1AP1 YY2 ZBED1 ZBED4 ZBTB10 ZBTB11 ZBTB12 ZBTB14 ZBTB21 ZBTB34 ZBTB35 ZBTB40 ZBTB7A ZBTB9 ZC3H13 ZC3H18 ZC3H7A ZC3HC1 ZEB2 ZFP91 ZFPM1 ZFX ZGPAT ZHX1 ZHX2 ZHX3 ZKSCAN4 ZMIZ1 ZMYM1 ZMYM3 ZMYM4 ZNF106 ZNF143 ZNF148 ZNF174 ZNF184 ZNF195 ZNF207 ZNF217 ZNF24 ZNF267 ZNF280C ZNF280D ZNF281 ZNF292 ZNF362 ZNF384 ZNF451 ZNF503 ZNF512 ZNF512B ZNF516 ZNF518A ZNF532 ZNF574 ZNF592 ZNF598 ZNF609 ZNF618 ZNF629 ZNF644 ZNF646 ZNF687 ZNF746 ZNF780A ZNF830 ZWINT

Column: NIHMS1788564-supplement-Supplementary_Tables_1-8.xlsx-Supp_Table_7-6-Unnamed_0
Genes (1860): AAAS AAK1 AARS2 AASDH AATF ABCC3 ABCD3 ABCE1 ABCF1 ABCF2 ABI1 ABR ACACA ACACB ACAD9 ACAT1 ACBD3 ACIN1 ACLY ACO2 ACSL4 ACTA1 ACTB ACTL6A ACTN1 ACTR2 ADAR ADNP ADNP2 ADSL AFF4 AFG2B AFG3L2 AHCTF1 AHDC1 AHNAK AHR AIMP2 AIP AK2 AKAP1 AKAP17A AKAP8 AKAP8L AKAP9 AKNA ALDH18A1 ALDH3A2 ALMS1 ALYREF ANAPC1 ANAPC4 ANAPC5 ANKHD1 ANKRD11 ANKRD17 ANLN ANP32E ANXA6 AP2A1 AP2S1 AP3D1 AP3M2 API5 APOBR AQR ARCN1 ARFGAP1 ARFGAP2 ARFGEF1 ARGLU1 ARHGAP11A ARHGAP4 ARHGAP45 ARHGEF1 ARHGEF18 ARHGEF6 ARID1A ARID1B ARID2 ARID3A ARID3B ARID4B ARID5B ARL6IP4 ARNT ARPC2 ASCC3 ASH2L ASPSCR1 ASXL2 ATAD2 ATAD2B ATAD5 ATF1 ATF7 ATF7IP ATG2B ATM ATN1 ATP13A1 ATP1A1 ATP2A2 ATP5F1A ATP5F1B ATP5PB ATP5PD ATP5PO ATR ATRX ATXN1 ATXN2L AVEN BAG1 BAG2 BAHCC1 BAP1 BAZ1A BAZ1B BAZ2A BAZ2B BBX BCCIP BCL11A BCL7C BCL9 BCL9L BCLAF1 BCOR BEND3 BICRA BICRAL BIRC6 BLM BMS1 BOD1L1 BOP1 BPTF BRAP BRCA1 BRCA2 BRD2 BRD3 BRD4 BRD7 BRD9 BRIP1 BRIX1 BTAF1 BTK BUB3 BUD13 BUD31 CAAP1 CABIN1 CACTIN CACUL1 CACYBP CAD CALM3 CALR CANX CAPZA1 CAPZB CARD9 CASD1 CBFA2T3 CBFB CBLL1 CBX3 CBX4 CBX8 CCAR1 CCAR2 CCDC174 CCDC22 CCDC43 CCDC70 CCDC77 CCDC93 CCDC97 CCNK CCNL2 CCNT1 CCNT2 CCT2 CCT3 CCT5 CCT6A CCT8 CCZ1 CD2AP CD2BP2 CDC16 CDC23 CDC37 CDC40 CDC5L CDC73 CDCA2 CDCA8 CDK1 CDK12 CDK13 CDK2 CDK2AP1 CDK5RAP2 CDK6 CDK7 CDK8 CDKAL1 CDKN2AIP CDYL CEBPA CEBPD CEBPE CEBPG CEBPZ CENPC CENPT CENPV CEP152 CEP170 CEP192 CEP350 CEP43 CEP63 CEP85 CEPT1 CFDP1 CFL1 CGAS CHAF1A CHAMP1 CHD1 CHD1L CHD3 CHD4 CHD6 CHD7 CHD8 CHD9 CHERP CHMP4B CHMP5 CIAPIN1 CIC CIP2A CIZ1 CKAP5 CLINT1 CLK3 CLTC CMTR1 CNOT1 CNOT10 CNOT2 CNTRL CNTROB COG3 COIL COMMD8 COMMD9 COPA COPB1 COPB2 COPG1 COPG2 COPS4 COPZ1 COQ8A CORO1A CORO1B CORO1C CORO7 CPNE8 CPSF1 CPSF2 CPSF3 CPSF4 CPSF6 CPSF7 CRACR2A CREB1 CREBBP CRK CRKL CRNKL1 CSDE1 CSE1L CSRP1 CSTF2 CSTF2T CSTF3 CTBP1 CTBP2 CTCF CTDP1 CTPS1 CTR9 CUL4A CUL4B CUX1 CWC15 CWC22 CWC27 CWF19L1 CWF19L2 CXXC1 CYB5A CYB5B CYLD DAXX DAZAP1 DBN1 DBNL DCAF13 DCAF7 DCP1A DCP1B DCTN1 DCTN2 DCXR DDB1 DDHD1 DDX1 DDX10 DDX17 DDX18 DDX20 DDX21 DDX23 DDX24 DDX31 DDX39A DDX39B DDX3X DDX3Y DDX41 DDX42 DDX46 DDX49 DDX5 DDX50 DDX52 DDX6 DEAF1 DEK DENND3 DENND4A DENND4C DGCR8 DGKZ DHX15 DHX16 DHX29 DHX30 DHX36 DHX37 DHX38 DHX8 DHX9 DIAPH3 DICER1 DIDO1 DIP2A DIP2B DIS3 DKC1 DKK3 DLG1 DMAP1 DNAJA1 DNAJA2 DNAJB1 DNAJC13 DNAJC17 DNAJC8 DNAJC9 DNM2 DNMT1 DNTTIP1 DNTTIP2 DOCK10 DOCK2 DOCK8 DOP1B DOT1L DPF2 DPY30 DR1 DRG1 DROSHA DSN1 DUX5 DVL1 DVL2 DVL3 DYNC1H1 DYNC1I2 DYNC1LI1 DYNLL1 DZIP1L E2F6 ECD ECPAS EDC4 EDF1 EEF1A1 EEF1B2 EEF1D EEF1G EEF2 EFR3A EFTUD2 EHD1 EHMT1 EHMT2 EIF2A EIF2S3 EIF3A EIF3CL EIF3D EIF3E EIF3F EIF3G EIF3H EIF3L EIF3M EIF4A1 EIF4A3 EIF4B EIF4ENIF1 EIF4G1 EIF4G2 EIF4G3 EIF4H EIF5 EIF5A EIF5B ELAC2 ELAVL1 ELF1 ELF2 ELF4 ELMO1 ELOA ELOC ELP3 ELP4 EMD EMG1 ENO1 ENPP7 EP300 EP400 EPB41 EPB41L3 EPC1 EPC2 EPRS1 EPS15L1 ERC1 ERC2 ERCC2 ERCC5 ERH ERICH1 ESF1 ESRRA ESS2 ESYT1 ESYT2 ETF1 ETFA ETV6 EWSR1 EXOC3 EXOC4 EXOC5 EXOSC10 EYA3 EZR FAF2 FAM193A FAM32A FAM50A FAM76B FAM91A1 FANCI FARSA FARSB FASN FASTKD5 FBL FBRS FBRSL1 FBXO38 FDX2 FDXR FEN1 FES FGD5 FHOD1 FIGNL1 FIP1L1 FKBP15 FKBP3 FKBP8 FLI1 FLNA FLNB FLNC FLOT2 FNBP4 FOSL2 FOXJ3 FOXK1 FOXK2 FOXP1 FOXP4 FRG1 FRY FTSJ3 FUBP1 FUBP3 FUS FXR1 G3BP1 GABPA GAK GAPDH GAPVD1 GAREM2 GATAD2A GATAD2B GCN1 GEMIN4 GEMIN5 GFI1 GIGYF1 GIGYF2 GIT2 GLE1 GLUD1 GLYR1 GMEB2 GMIP GMPS GNL2 GNL3 GNL3L GOLGA2 GOLGA3 GOLGA5 GOLGA8R GOLGB1 GON4L GORASP2 GPALPP1 GPATCH1 GPATCH11 GPATCH4 GPATCH8 GPKOW GPN1 GPS2 GRB2 GRIPAP1 GRK2 GSE1 GTF2A1 GTF2B GTF2E1 GTF2E2 GTF2F1 GTF2F2 GTF2H1 GTF2I GTF3C1 GTF3C2 GTF3C3 GTF3C4 GTF3C5 GTPBP4 GTSE1 H1-2 H1-4 H1-5 H2AC20 H2AZ2 H2BC18 H2BC21 H3-3A H4C1 HADHA HAP1 HAT1 HAUS2 HAUS4 HAUS6 HAUS8 HCFC1 HCFC2 HCLS1 HDAC1 HDAC2 HDAC3 HDAC4 HDAC5 HDAC9 HDGF HDGFL2 HDHD5 HDLBP HEATR1 HECTD4 HELLS HELZ HERC4 HEXIM1 HGS HHEX HIP1 HIRA HIRIP3 HIVEP1 HIVEP3 HLA-A HLCS HLTF HMG20A HMG20B HMGA1 HMGB1 HMGB2 HMGXB4 HMX3 HNRNPA0 HNRNPA1 HNRNPA2B1 HNRNPA3 HNRNPAB HNRNPC HNRNPD HNRNPDL HNRNPF HNRNPH1 HNRNPH3 HNRNPK HNRNPL HNRNPLL HNRNPM HNRNPR HNRNPU HNRNPUL1 HOMEZ HOXA10 HOXA9 HP1BP3 HSD17B10 HSD17B4 HSF1 HSP90AA1 HSP90AB1 HSP90B1 HSPA1B HSPA8 HSPA9 HSPD1 HSPH1 HTATSF1 HUWE1 IARS2 IBA57 ICE1 ICE2 IDH2 IFI16 IFT20 IFT46 IFT74 IGF2BP1 IGF2BP2 IGF2R IK IKBKB IKZF1 ILF3 ILKAP INCENP ING3 INO80 INO80D INPP5D INPPL1 INTS1 INTS10 INTS12 INTS13 INTS3 INTS4 INTS6 INTS9 IRAG2 IRAK3 IRF2 IRF2BP1 IRF2BP2 IRF8 ISY1-RAB43 ITGB2 ITPRID2 IWS1 JMJD1C JUNB JUND KANSL1 KANSL3 KAT8 KCNH1 KDM1A KDM1B KDM2A KDM2B KDM3A KDM3B KDM4B KDM5B KDM5C KDM6A KDM6B KEAP1 KHDC4 KHDRBS1 KHSRP KIAA0753 KIAA0930 KIAA1958 KIF11 KIF18B KIF20B KIF22 KIF23 KIF2C KIF4A KIFC1 KMT2A KMT2B KMT2C KMT2D KNL1 KNTC1 KPNA4 KPNB1 KRABD3 KRI1 KRT1 KRT10 KRT2 KRT78 KRT9 KTN1 L3MBTL2 L3MBTL3 LAMTOR1 LARP1 LARP7 LARS1 LAS1L LASP1 LBR LCOR LCORL LCP1 LDB1 LDHA LEMD3 LENG8 LEO1 LGALS1 LIG1 LIG3 LIMD1 LIN54 LIN9 LMNA LMNB1 LMO7 LONP1 LPXN LRIF1 LRPPRC LRRC59 LSG1 LSM14A LUC7L2 LUC7L3 LUZP1 LYAR LYPLA2 LYST MACF1 MACROH2A1 MAD1L1 MAEA MAFG MAGOH MAK16 MAML1 MAP7D3 MAPRE2 MARF1 MASTL MATR3 MAVS MAX MBD1 MBD2 MBD3 MBD4 MBNL1 MBOAT7 MBTD1 MCCC1 MCCC2 MCM2 MCM3 MCM3AP MCM4 MCM5 MCM6 MCM7 MDC1 MDH2 MDN1 MECP2 MED1 MED12 MED13L MED14 MED15 MED19 MED23 MED24 MED26 MED27 MED4 MED8 MEF2A MEF2C MEF2D MEFV MEIS1 MEPCE METTL14 METTL3 MFAP1 MGA MIA3 MIDEAS MIS12 MIS18BP1 MKI67 MLH1 MLLT1 MLLT10 MLLT6 MMS22L MNAT1 MNT MOB3A MORC2 MORC3 MPG MPHOSPH10 MPHOSPH8 MRE11 MRTFA MRTFB MSANTD2 MSH2 MSH3 MSH6 MSL1 MSL2 MSN MT-CO2 MTA1 MTA2 MTBP MTCH2 MTDH MTHFD1 MTHFD1L MTREX MUC19 MVP MYB MYBBP1A MYBL2 MYCBP2 MYH9 MYL6 MYO18A MYO1F MYO1G MYO9B MYSM1 N4BP1 NACA NACC1 NAIP NAP1L1 NAP1L4 NASP NAT10 NBAS NBN NCAPD2 NCAPD3 NCAPG NCAPG2 NCAPH NCBP2 NCK1 NCKAP5L NCOA1 NCOA2 NCOA3 NCOA5 NCOA6 NCOR1 NCOR2 NDE1 NDUFA10 NDUFA8 NEDD1 NEK9 NELFA NELFB NELFCD NELFE NFATC1 NFATC2IP NFATC3 NFIC NFIL3 NFIX NFRKB NGDN NIFK NIPBL NKRF NKTR NLRP3 NMT1 NOC3L NOC4L NOL10 NOL11 NOL6 NOL8 NOL9 NOLC1 NONO NOP14 NOP2 NOP56 NOP58 NOSIP NPAT NPLOC4 NPM1 NPM3 NR2C1 NR2C2 NR3C1 NRBF2 NRIP1 NSD1 NSD2 NSD3 NSRP1 NSUN2 NUCKS1 NUCLEOLIN NUDC NUDCD1 NUDT16L1 NUDT21 NUFIP2 NUMA1 NUP107 NUP133 NUP153 NUP155 NUP160 NUP205 NUP214 NUP37 NUP50 NUP58 NUP62 NUP88 NUP93 NUP98 NVL NXF1 NXF3 OBI1 OCIAD1 OFD1 OGDH OGT ONECUT2 ORC2 ORC3 OSBPL1A OXNAD1 PA2G4 PABPC1 PABPN1 PACSIN2 PAF1 PALB2 PALM2AKAP2 PAN3 PAPOLA PARN PARP1 PARVG PATL1 PAXBP1 PAXIP1 PBRM1 PBX1 PBX2 PBX3 PC PCBP1 PCBP2 PCCA PCCB PCF11 PCIF1 PCM1 PCMT1 PCNP PCNT PCYT1A PDAP1 PDCD11 PDCD4 PDE12 PDIA3 PDIA6 PDLIM1 PDLIM7 PDS5A PDS5B PDZD8 PELP1 PES1 PEX14 PEX16 PFAS PFKL PGRMC2 PHAX PHB2 PHC3 PHF10 PHF12 PHF14 PHF2 PHF20L1 PHF21A PHF23 PHF3 PHF6 PHF8 PHIP PHRF1 PI4KA PIAS1 PIAS2 PIAS4 PIH1D1 PIK3AP1 PIK3CG PIK3R4 PIKFYVE PINX1 PKM PLAGL2 PLEC PLIN3 PLPBP PLRG1 PML PMS1 PMS2 PNISR PNN POGK POGZ POLA1 POLA2 POLD1 POLD3 POLDIP3 POLH POLK POLR1A POLR2A POLR2B POLR3A POLR3C POM121 POM121C POU2F1 POU2F2 PPA2 PPHLN1 PPIL2 PPIL4 PPIP5K2 PPM1G PPOX PPP1CA PPP1R10 PPP1R12A PPP1R18 PPP2R2A PPP4R3A PPP4R3B PPWD1 PQBP1 PRCC PRDM15 PRDM2 PRDX3 PREB PREX1 PRIM1 PRIM2 PRKAR2A PRKCD PRKDC PRP4K PRPF18 PRPF19 PRPF3 PRPF31 PRPF4 PRPF40A PRPF6 PRPF8 PRR12 PRRC2A PRRC2C PRSS1 PRSS3 PSIP1 PSMC1 PSMD1 PSMD12 PSMD2 PSMD4 PSMD8 PSME2 PSME3 PSME3IP1 PSPC1 PTBP1 PTK2B PTPN1 PTPN11 PTPN12 PTPN2 PTPN23 PTPN6 PUF60 PUS1 PUS7 PWP2 PYCR1 PYGL QKI QRICH1 QSER1 RAB10 RAB11FIP1 RAB33A RAB3GAP2 RAB44 RACK1 RAD21 RAD50 RAD54B RAD54L2 RAI1 RALY RALYL RAN RANBP2 RANBP3 RANBP9 RANGAP1 RARS1 RASAL3 RASSF5 RAVER1 RB1 RBBP4 RBBP6 RBBP7 RBM10 RBM12 RBM14 RBM15 RBM15B RBM17 RBM19 RBM22 RBM25 RBM26 RBM27 RBM33 RBM39 RBM4 RBM41 RBM5 RBM6 RBMX RBMX2 RBPJ RCC1 RCC2 RCL1 RCOR1 RCOR3 RECQL REPIN1 REPS1 RESF1 RFC1 RFC4 RFX1 RFX5 RFXAP RHEB RHOT2 RIC8A RIF1 RING1 RIPK2 RLF RMI1 RNASEH2A RNASEH2B RNF113A RNF169 RNF2 RNF20 RNF213 RNF214 RNF40 RNGTT RNMT RNPC3 RNPS1 RP9 RPA1 RPAP1 RPAP3 RPL10 RPL11 RPL12 RPL13 RPL14 RPL15 RPL17 RPL18 RPL18A RPL19 RPL21 RPL22 RPL23 RPL23A RPL24 RPL27A RPL29 RPL3 RPL34 RPL38 RPL4 RPL5 RPL6 RPL7A RPL8 RPL9 RPLP0 RPLP2 RPN1 RPN2 RPRD2 RPS10 RPS11 RPS12 RPS14 RPS15A RPS16 RPS2 RPS20 RPS21 RPS23 RPS25 RPS26 RPS27L RPS28 RPS3 RPS3A RPS4X RPS6 RPS6KA1 RPS7 RPS8 RPS9 RPSA RPTOR RRBP1 RREB1 RRP12 RRP15 RSBN1 RSBN1L RSF1 RSL1D1 RSRC2 RTEL1 RTF1 RTF2 RTN4 RUFY1 RUNX1 RUNX2 RUVBL1 RUVBL2 RXRA SACS SAFB SAFB2 SAMD1 SAMD9 SAMHD1 SAP130 SAP30BP SARNP SART1 SART3 SATB1 SATB2 SBNO1 SCAF1 SCAF11 SCAF4 SCAF8 SCAND3 SCFD2 SCML2 SCRIB SCYL2 SDAD1 SDCBP SDE2 SDHA SDHB SEC16A SEC24B SEC24C SEH1L SENP1 SENP6 SERBP1 SET SETD1A SETD1B SETD2 SETD5 SETDB1 SETX SF1 SF3A1 SF3A2 SF3A3 SF3B1 SF3B2 SF3B3 SF3B4 SF3B6 SFPQ SFSWAP SGF29 SGO2 SH2B2 SH3KBP1 SHMT2 SIN3A SIN3B SKA3 SKI SKIL SLAIN2 SLC25A3 SLC25A5 SLC25A6 SLC30A6 SLC3A2 SLC4A1AP SLC75A1 SLK SLMAP SLTM SLU7 SLX4IP SLX9 SMARCA2 SMARCA4 SMARCA5 SMARCAD1 SMARCAL1 SMARCB1 SMARCC1 SMARCC2 SMARCD1 SMARCD2 SMARCE1 SMC1A SMC2 SMC3 SMC4 SMC5 SMCHD1 SMG7 SMG9 SMN1 SMNDC1 SMPD4 SNAP23 SNAP29 SND1 SNRK SNRNP200 SNRNP40 SNRNP70 SNRPA1 SNRPC SNRPD1 SNRPD2 SNRPD3 SNRPE SNU13 SNW1 SNX1 SNX2 SON SP1 SP2 SPAG5 SPART SPC24 SPCS2 SPDL1 SPEN SPI1 SQOR SQSTM1 SRBD1 SRCAP SREK1 SRFBP1 SRP14 SRP54 SRP68 SRP72 SRP9 SRPRA SRPRB SRRM1 SRRM2 SRRT SRSF10 SRSF11 SRSF2 SRSF3 SRSF6 SRSF7 SRSF9 SS18 SSB SSBP3 SSR4 SSRP1 STAG1 STAG2 STAM2 STAT1 STAT2 STAT3 STAT6 STAU1 STAU2 STBD1 STIP1 STK10 STK11IP STK38 STRBP STRN STRN4 STT3A STT3B SUB1 SUCLG1 SUGP1 SUGP2 SUGT1 SUPT16H SUPT20H SUPT5H SUPT6H SUPT7L SURF4 SWAP70 SYF2 SYMPK SYNCRIP SYNE3 SYNRG SZT2 TADA3 TAF1 TAF15 TAF2 TAF3 TAF4 TAF4B TAF5 TAF6 TAF6L TAF7 TAF9 TAF9B TAGLN2 TANGO6 TANK TAOK3 TARDBP TASOR TASOR2 TBC1D15 TBC1D2B TBC1D31 TBC1D5 TBC1D8 TBCK TBK1 TBL1XR1 TBL2 TBL3 TCERG1 TCF12 TCF20 TCF3 TCHP TCOF1 TCP1 TDP1 TDRD3 TDRD7 TECR TELO2 TERF2 TET2 TET3 TEX10 TEX2 TFAM TFAP4 TFCP2 TFDP1 TFIP11 THADA THOC1 THOC2 THOC7 THRAP3 TIMELESS TIMM44 TIMM50 TIPRL TKT TLE1 TLE3 TLE4 TLK1 TLK2 TLN1 TLR3 TMED5 TMPO TNIP1 TNRC18 TNRC6B TNS3 TOMM22 TONSL TOP1 TOP2A TOP2B TOP3A TOPBP1 TOR1AIP1 TOX4 TP53BP1 TPD52L2 TPR TPX2 TRAF3IP3 TRAP1 TRAPPC9 TRERF1 TRIM13 TRIM22 TRIM24 TRIM25 TRIM28 TRIM33 TRIM36 TRIM37 TRIM56 TRIP11 TRIP12 TRIP4 TRIP6 TRMT1L TRMT6 TRPM7 TRRAP TSC1 TSHZ1 TSHZ3 TSR1 TSSC4 TTC1 TTC14 TTC28 TTC9C TTI1 TTK TTN TUBA1B TUBA4A TUBB TUBB4B TUBGCP2 TUBGCP3 TUFM TXNL1 U2AF2 U2SURP UBA52 UBAP2 UBAP2L UBE3A UBN1 UBN2 UBP1 UBR5 UBTF UBXN1 UBXN7 UCHL5 UHRF1 UHRF2 UIMC1 UNC13D UNC45A UNC93B1 UPF1 UQCRC1 UQCRC2 URB1 URB2 USF1 USP10 USP14 USP15 USP22 USP24 USP34 USP36 USP39 USP48 USP7 UTP14A UTP3 UTRN UTY UVSSA VAPA VAPB VARS1 VASP VAV1 VCP VCPIP1 VDAC2 VDAC3 VEZF1 VGLL4 VIM VPS11 VPS13A VPS13C VPS16 VPS18 VPS25 VPS33A VPS33B VPS51 VPS72 VRK3 WAC WAPL WARS1 WASF2 WASHC4 WASHC5 WBP11 WBP4 WDFY1 WDFY4 WDHD1 WDR18 WDR3 WDR33 WDR36 WDR43 WDR70 WDR75 WIZ WRAP73 WRN WRNIP1 WT1 WTAP WWOX XAB2 XIAP XPC XPO1 XRCC1 XRCC4 XRCC5 XRCC6 XRN1 XRN2 YEATS2 YJU2 YLPM1 YTHDC1 YTHDF2 YTHDF3 YY1 YY1AP1 YY2 ZBED1 ZBED4 ZBTB10 ZBTB11 ZBTB12 ZBTB14 ZBTB21 ZBTB33 ZBTB34 ZBTB35 ZBTB40 ZBTB44 ZBTB7A ZBTB9 ZC3H11A ZC3H13 ZC3H14 ZC3H15 ZC3H18 ZC3H4 ZC3H7A ZC3HAV1 ZC3HC1 ZCCHC8 ZEB2 ZFP91 ZFPM1 ZFR ZFX ZGPAT ZHX1 ZHX2 ZHX3 ZKSCAN4 ZMIZ1 ZMYM1 ZMYM2 ZMYM3 ZMYM4 ZMYND8 ZNF106 ZNF143 ZNF148 ZNF174 ZNF184 ZNF195 ZNF207 ZNF217 ZNF24 ZNF267 ZNF280C ZNF280D ZNF281 ZNF292 ZNF318 ZNF326 ZNF362 ZNF384 ZNF451 ZNF503 ZNF512 ZNF512B ZNF516 ZNF518A ZNF532 ZNF574 ZNF592 ZNF598 ZNF609 ZNF618 ZNF629 ZNF638 ZNF644 ZNF646 ZNF687 ZNF746 ZNF780A ZNF830 ZRANB2 ZWINT ZYX
